Paper: PMC13760339
Gene lists read by software from the paper's tables and supplementary files (Rummagene). Names were converted to human gene symbols, whatever the organism studied; row order is not kept.

Column: v1.xml-Table_1-Candidate_regulator
Genes (7): ATF3 ATF4 BACH1 BAP1 OTUD5 PRSS3 STAT1
